Paper: PMC11062920
Source: Rummagene, which extracts columns of genes from supplementary tables. Genes are given as human symbols even where the study used another organism, and not in the table's order.

Column: 41586_2024_7300_MOESM3_ESM.xlsx-Sheet1-FOXO1_regulon
Genes (41): ACVR1 AKT3 ANK3 CA6 CBLL1 CCR4 CDR2 CEP170 CHD7 CPOX CRYBG3 CYB561 CYP1B1 DIP2B DIPK1A GIMAP5 GIMAP7 GP5 GPA33 HYCC1 JAK2 KLF3 KLF7 MAP1A MAP3K1 NT5E OXSM PTPRO RALB REXO2 RIOX2 RUNX2 SELL SESN3 SLC37A3 SOCS2 TLR6 TMEM181 TNFSF13B TNS1 TRAT1

Column: 41586_2024_7300_MOESM6_ESM.xlsx-Figure_1d-Differentially_expressed_genes_DEGs_in_CD62Llo_FOXO1KO_versus_AAVS1
Genes (1562): A1BG AACS ABCA3 ABCA7 ABCB9 ABCD1 ABCG1 ABCG2 ABHD12 ABHD14B ABRAXAS2 ABTB1 ACADVL ACAP1 ACKR3 ACVR1 ADA ADA2 ADAMTS1 ADAMTS17 ADAP1 ADARB1 ADAT2 ADCK2 ADGRE5 ADGRL1 ADM2 AFF2 AFG2B AGPAT1 AGPAT2 AGPAT5 AGRN AGTRAP AHCTF1 AHRR AIRIM AK5 AKAP8L AKT3 ALDOC ALG2 ALKBH1 ALOX5AP AMPD2 ANAPC16 ANGEL2 ANK3 ANKFY1 ANKRD17 ANKRD35 ANLN ANO8 ANXA1 ANXA2R AOAH AP1G1 AP1S1 AP4B1 AP5M1 APBB1 APLP2 APOBEC3H APOL1 APOL3 APOL6 APOLD1 APP APPBP2 AREG ARHGAP25 ARHGAP33 ARHGAP4 ARHGAP9 ARHGEF11 ARHGEF9 ARID2 ARID5B ARL14EP ARL4A ARL6IP4 ARMC5 ARMCX3 ARRB1 ARRDC3 ARSA ASF1A ASIC1 ASPM ATAD2 ATF2 ATF3 ATF4 ATL2 ATN1 ATP10D ATP13A3 ATP1A3 ATP1B1 ATP2B1 ATP6AP1 ATP6V0E2 ATP6V1F ATP7A ATR ATXN7L3B AZIN2 B3GALT2 B3GNT5 B4GALNT4 BAD BAG4 BATF BBLN BBS10 BCAS4 BCDIN3D BCL2 BCL2A1 BCL2L1 BCL2L14 BCL2L15 BCL3 BCL6 BCL7B BCL7C BET1 BFSP2 BHLHE40 BICDL1 BICRA BLM BLVRB BMF BRIP1 BRSK1 BTBD10 BTBD2 BTG1 BTG2 BUB1B BUD13 C16orf54 C16orf96 C1GALT1 C1QL1 C1orf162 C1orf74 C2CD5 C2orf42 C3orf18 C8orf44-SGK3 C8orf82 CA6 CABLES1 CACNB3 CALCOCO1 CAMK1 CAMK2N1 CAND1 CAPG CAPN5 CAPRIN1 CASP10 CASP3 CASS4 CASTOR1 CASZ1 CBLB CBLL1 CBX7 CCDC117 CCDC127 CCDC152 CCDC184 CCDC43 CCDC77 CCDC85C CCDC88B CCDC92 CCNE1 CCNE2 CCNI CCR2 CCR4 CCR7 CCSAP CD101 CD160 CD244 CD248 CD274 CD28 CD4 CD48 CD5 CD55 CD6 CD69 CD7 CD72 CD80 CD83 CD9 CD99 CDC27 CDC37L1 CDC42BPG CDH23 CDH24 CDIP1 CDKN2AIP CDKN2B CDKN2D CDR2 CDYL2 CEBPB CEBPE CELF1 CELSR2 CENPI CENPV CEP170 CEP170B CEP44 CERS4 CFAP20 CFAP410 CGAS CHAC2 CHAMP1 CHCHD4 CHD1 CHD3 CHD7 CHI3L2 CHMP1B CHMP7 CHORDC1 CHPT1 CHRM4 CHST2 CIB2 CIDEB CIRBP CITED4 CIZ1 CKB CKLF CLCF1 CLCN2 CLCN3 CLDND1 CLEC12A CLP1 CLSPN CLSTN3 CLTC CLU CMIP CMTM3 CMTR2 CNIH2 CNNM2 CNOT4 CNR2 COA7 COL18A1 COL5A2 COP1 CORO1B COX8A CPOX CRACR2A CREBRF CRELD1 CRIM1 CRK CRNKL1 CRTAP CRTC3 CRYBG3 CSE1L CSF1 CSPG5 CSRNP1 CSTF1 CTAGE15 CTLA4 CTNNBIP1 CTSD CTSF CTSL CTSZ CUL2 CUZD1 CWC22 CXCR1 CYB561 CYB561A3 CYP1B1 CYP4F22 CYP4V2 CYSLTR1 CYTH2 DBH DBNDD1 DBNDD2 DBR1 DBT DCAF1 DCUN1D4 DDAH2 DDHD1 DDI2 DDIAS DDIT3 DDIT4 DDX20 DDX31 DDX4 DDX52 DENND10 DENND1C DENND4C DHFR2 DHRS1 DHRS3 DHRS7 DHX15 DHX36 DICER1 DIP2B DIPK1A DIPK2A DIRAS1 DISC1 DLG4 DLG5 DMTN DNA2 DNAAF2 DNAJA1 DNAJB1 DNAJC16 DNAJC4 DOK4 DPF3 DPYD DRAM1 DSCC1 DTX3 DTX3L DUSP1 DUSP10 DUSP2 DUSP22 DUSP23 DUSP4 DUSP5 DUSP6 DUSP8 DYNC1LI2 E2F3 E2F8 EDEM3 EED EFHD2 EGLN3 EGR1 EGR2 EIF2AK3 EIF3A ELOVL6 ELP3 EMC2 EMILIN1 ENPP6 ENTREP3 EPB41 EPC1 EPHA4 EPHB6 EPS8L1 EPS8L2 ERAP2 ERCC4 ERCC6L ERGIC2 ERLIN1 ERMARD ERN1 ESCO2 ESF1 ETFB ETV7 EVA1B EVI5L EVL EXO1 EXOC1 EXOG EXOSC3 EXOSC6 F11R F2R F5 FAAP20 FADD FAH FAM111B FAM131B FAM135A FAM13A FAM168A FAM217B FAM241A FAM241B FAM89B FANCF FANCM FAR1 FARP2 FASTKD1 FASTKD2 FBLN2 FBLN7 FBRS FBXL14 FBXL17 FBXL3 FBXO2 FBXO30 FBXO32 FBXO38 FBXO41 FBXO44 FBXO45 FBXO48 FBXO8 FCRL6 FGFBP2 FGFBP3 FHIP2A FHIP2B FIGNL1 FKBP1A FKBP8 FKTN FLOT1 FLVCR1 FLYWCH1 FMNL3 FNBP1 FOS FOSB FOSL2 FOXN3 FOXP4 FPGT FRYL FSAF1 FSBP FSCN1 FUT7 FUT8 G2E3 GAA GABARAPL1 GADD45A GADD45G GALNS GALNT12 GALNT3 GALNT6 GALR2 GAPVD1 GAREM2 GART GAS2L1 GATA3 GBP1 GBP2 GBP3 GBP4 GBP5 GDPD5 GEMIN5 GEMIN6 GEN1 GFI1 GGA2 GGT1 GGT7 GIGYF2 GIMAP1 GIMAP4 GIMAP5 GIMAP6 GIMAP7 GIMAP8 GIPC1 GIPR GLRX2 GLTP GLUL GMNN GNA12 GNB4 GNG7 GNL3 GNPTG GOLGA8N GOLGA8O GOLPH3L GOLT1B GP5 GPA33 GPATCH1 GPATCH2 GPI GPR108 GPR155 GPR171 GPR183 GPR35 GPRASP1 GPRIN1 GPRIN3 GPSM3 GPX4 GRAMD2B GRB2 GRM2 GRN GRPEL2 GSTM2 GSTM4 GTF2E1 GTPBP4 GZMA H1-0 H2AJ H2BC21 HAGH HAP1 HAPSTR1 HBEGF HCCS HCFC1R1 HCFC2 HCST HDAC10 HEATR1 HEATR3 HEATR5B HES4 HEXA HHAT HIC1 HIP1 HIVEP1 HIVEP3 HNRNPA0 HP1BP3 HRH2 HSPA1B HSPB1 HSPBAP1 HSPE1-MOB4 HSPH1 HVCN1 HYCC1 HYLS1 IARS1 ICAM3 ICE1 ID1 IDE IDH1 IER3 IER5 IER5L IFFO2 IFI27L1 IFI27L2 IFI6 IFIH1 IFITM2 IFNG IFT38 IGF1 IGFBP2 IGFBP6 IGSF11 IL17RB IL18BP IL18R1 IL18RAP IL2 IL22 IL2RB IL7R IL9R INO80E INPPL1 INTS13 INTS2 INTS7 IPO11 IPO7 IQCE IQCN IRF2BP1 IRF2BP2 IRF2BPL IRGM IRS2 IRX5 ITGA5 ITGA6 ITGAD ITGAE ITGAM ITGB1 ITGB4 ITK ITM2A ITM2C ITPRIP JAG2 JAK2 JAML JDP2 JMJD7 JOSD1 JUN JUNB JUP KAZN KBTBD7 KCNA6 KCNC3 KCNK12 KCNK5 KCNQ1 KCTD12 KCTD17 KCTD6 KDM6B KHDC4 KHK KIAA0040 KIAA0930 KIAA1549 KIF14 KIF3C KIF5A KIFAP3 KIFBP KIFC2 KIT KLF3 KLF4 KLF7 KLF9 KLHDC7B KLHL15 KLHL2 KLHL23 KLRB1 KLRC1 KNL1 KNOP1 KRIT1 KRT1 KSR1 LACTB LAG3 LAIR1 LARP4 LASP1NB LAT LBR LCMT2 LDAF1 LDLR LDOC1 LENG8 LHPP LIG4 LINS1 LMNA LNX2 LOXL1 LPGAT1 LRP1 LRP10 LRP11 LRP5 LRRC4 LRRC56 LRRC70 LRRC8A LRRC8B LRRC8C LSG1 LSS LTA LTB4R LTBP3 LUC7L3 LY75 LY86 LY9 LYSMD3 LZTS1 MACIR MACO1 MACROH2A2 MAD1L1 MAD2L2 MAFF MAL MAML3 MAN1A1 MAN2A2 MANEA MAP1A MAP1LC3A MAP2K2 MAP2K6 MAP3K1 MAP3K4 MAP3K5 MAP3K8 MAP4K1 MAPK8IP1 MAPK8IP3 MAPKAPK2 MARK4 MAT2A MATK MBOAT1 MBOAT7 MCRIP1 MED14 MED17 MED18 MED20 MED21 MED23 MED30 MED6 MED7 MEF2D MELK MEOX1 MET METRNL METTL15 METTL18 METTL2B METTL3 METTL9 MEX3D MFAP1 MFAP3 MFHAS1 MGAT2 MGAT3 MGAT4A MGAT5 MGLL MIB2 MICAL1 MICALL1 MICALL2 MIDEAS MIIP MIMS2 MINPP1 MIS12 MLF1 MLH3 MLLT11 MLLT6 MMAA MMP24OS MMP25 MMP9 MMS22L MOAP1 MORC2 MOSPD2 MPIG6B MROH1 MROH6 MRPL32 MRPL35 MRPL50 MSANTD2 MSANTD4 MSH6 MSMO1 MTAP MTCL2 MTERF1 MTERF3 MTFR1 MTHFD1L MTPAP MTREX MTRFR MTURN MVB12B MVD MXD4 MXRA7 MYADM MYL6B MYL9 MYLIP MYO18A MYO9B MZT2A MZT2B NAA15 NAA25 NABP1 NADSYN1 NANP NAP1L3 NAP1L5 NAPEPLD NAT1 NAT10 NCAPG NCF1 NCOR2 NCS1 NDRG3 NDST1 NDUFAF4 NEDD9 NEIL3 NEK6 NELL2 NFE2L2 NFIL3 NFKBIA NFKBIE NFKBIL1 NFKBIZ NFXL1 NHLRC3 NIBAN1 NIFK NIPAL4 NIPSNAP1 NKG7 NKRF NKTR NKX3-1 NLN NLRP6 NMB NME3 NOAZFP NOC3L NOL11 NOL8 NOL9 NOP2 NPAS2 NPEPPS NPHP4 NPM2 NR4A1 NR4A2 NRBF2 NRGN NSF NSMF NT5C3B NT5E NT5M NTRK1 NTSR1 NUFIP2 NUP133 NUP153 NUP155 NUP160 NUP35 NUP43 NUP54 NUP58 NUTM2A OBI1 OBSCN ODR4 OGFRL1 OGT ORC2 ORC5 OS9 OSBP OSR2 OTOF OXSM PAAF1 PABIR1 PACS1 PACS2 PAFAH1B2 PAG1 PALD1 PAPOLG PAQR6 PARG PARP14 PARP15 PARP6 PARP9 PARS2 PARVG PBK PBX2 PBXIP1 PC PCBP4 PCSK5 PDE12 PDE4A PDE4B PDE4DIP PDE7B PDIA5 PDIK1L PDLIM2 PDP2 PER1 PEX13 PEX39 PGGHG PHC1 PHF23 PHLDA1 PHLDA2 PHLDB2 PHLPP1 PHYKPL PIAS1 PIGV PIK3AP1 PIK3C2A PIK3R4 PIK3R6 PIM3 PINK1 PITPNM1 PKD1 PKIG PKN1 PKN3 PLCB2 PLD3 PLEKHG2 PLEKHG3 PLEKHO1 PLIN3 PLOD1 PLXDC1 PLXNA1 PLXNA4 PMAIP1 PNPLA7 PNRC1 POGLUT1 POLD4 POLH POLK POLR1A POLR1B POLR1C POLR3B POLR3G POP1 POR POU2F1 PPAT PPDPF PPFIBP2 PPIL4 PPM1D PPM1F PPP1R12C PPP1R13L PPP1R15A PPP1R15B PPP1R16A PPP1R16B PPP2R2A PPP2R2B PPP2R5B PPP4R3B PPWD1 PRC1 PRDM10 PRELID2 PREX1 PRKACA PRKCA PRKCSH PRKCZ PRMT3 PRP4K PRPF3 PRPF40B PRR7 PRRC2B PRX PRXL2C PSD PSD4 PSMD12 PSMD5 PSMG1 PSTPIP1 PSTPIP2 PTCD3 PTER PTGER2 PTGER4 PTGIS PTGS2 PTK7 PTMS PTP4A3 PTPN4 PTPN9 PTPRN2 PTPRO PTRH2 PUM3 PURA PUS3 PUS7L PYROXD2 QPRT QSOX1 QTRT2 R3HCC1 R3HDM2 RAB15 RAB19 RAB29 RAB37 RAB3GAP1 RAB43 RAC3 RAD1 RAD54B RALA RALB RALGPS2 RANBP2 RAP1GAP2 RAPGEF1 RARS1 RASA3 RASAL3 RASGEF1B RASGRF2 RASSF3 RBBP5 RBCK1 RBM12 RBM12B RBM26 RBM4B RBPJ RCBTB2 RCN1 REEP2 RENBP RETREG2 REXO2 RFC1 RFLNB RFNG RGCC RGL2 RGL4 RGS1 RGS16 RGS2 RHBDD2 RHOB RHOC RHPN1 RIGI RIMBP3B RIMOC1 RIMS2 RIMS3 RIN1 RING1 RINT1 RIOK2 RIOX2 RIPOR2 RMI1 RNF11 RNF122 RNF130 RNF135 RNF139 RNF167 RNF19B RNF208 RNF215 RNF34 RNF44 ROBO3 ROGDI RPAP2 RPE RPF2 RPRD1B RRAS RRAS2 RRS1 RSBN1L RSPRY1 RTN4RL2 RTP4 RTTN RUFY3 RUNX1 RUNX2 RXRA S100A11 S1PR1 SALL2 SAMD3 SAMD9L SARDH SART3 SBDS SC5D SCAF11 SCLY SDC4 SDF4 SEC14L2 SEC23IP SEC62 SEL1L3 SELENON SELENOW SEMA7A SERINC5 SERPINB6 SERPINB9 SESN2 SESN3 SFMBT2 SGK1 SGK3 SGSM2 SGSM3 SH2B1 SH3BP5 SH3GLB2 SH3TC1 SHISA2 SHKBP1 SIGIRR SIGLEC10 SIK1 SIKE1 SIRPG SIRT1 SKAP1 SKIL SLA2 SLAMF7 SLC14A1 SLC16A1 SLC17A5 SLC19A2 SLC20A1 SLC25A1 SLC25A23 SLC26A2 SLC27A1 SLC27A3 SLC2A3 SLC2A4RG SLC2A8 SLC30A1 SLC30A6 SLC33A1 SLC35E1 SLC37A1 SLC37A3 SLC3A2 SLC41A3 SLC48A1 SLC4A7 SLC66A2 SLC67A1 SLC6A8 SLC7A5 SLF1 SLFN11 SLFN5 SMARCD3 SMG8 SMIM3 SMPD1 SMPD3 SNAPC3 SNCA SNIP1 SNN SNTA1 SOAT2 SOBP SOCS2 SOCS3 SOCS4 SORBS3 SORL1 SOX4 SP4 SPART SPATA2 SPATA2L SPEG SPINK2 SPINT2 SPNS2 SPOP SPRED2 SPRTN SPRY1 SPSB1 SRF SRFBP1 SRGAP3 SRGN SRP68 SRSF5 SSBP2 SSBP3 SSBP4 SSH1 ST3GAL4 STAC3 STAG3 STAMBPL1 STARD10 STK38 STT3A STX16 STX3 STXBP2 SUCLA2 SUPV3L1 SUSD4 SVIL SVOPL SYNGAP1 SYNGR1 SYNGR3 SYNJ2BP SYTL2 SYTL3 TADA3 TAF1B TAF2 TAGAP TARDBP TASOR2 TBC1D17 TBC1D23 TBCD TBKBP1 TBXA2R TC2N TCAF2 TCEA3 TCF3 TCIRG1 TCTA TEFM TENT5C TERF2 TESC TET3 TFDP2 TGDS TGFB1 TGOLN2 TGS1 THAP6 THNSL1 THOC1 TIMM21 TIPARP TIPE2 TLE3 TLR6 TM2D2 TM7SF2 TMA16 TMC8 TMEM119 TMEM120A TMEM158 TMEM160 TMEM181 TMEM184C TMEM200A TMEM229B TMEM263 TMEM39A TMEM41B TMEM45B TMEM68 TMEM8B TMEM9 TMIGD2 TNFRSF18 TNFRSF8 TNFSF12 TNFSF13B TNK2 TNKS TNS1 TOMM7 TOMM70 TOP1MT TOX TOX2 TP53I11 TP53I13 TP53INP2 TP53RK TP73 TPBGL TPCN1 TPP2 TPRN TRAF3IP2 TRAF4 TRAPPC6A TRAT1 TREML2 TRIB1 TRIB2 TRIM13 TRIM21 TRIM22 TRIM23 TRIM37 TRIM38 TRMT13 TRMT1L TRMT5 TRNT1 TRPM2 TSC22D1 TSC22D3 TSC22D4 TSEN2 TSHZ3 TSLIG3B TSNARE1 TSPAN17 TSPAN18 TSPAN33 TSPAN5 TSPOAP1 TSPYL1 TSPYL2 TSPYL4 TSR1 TTC28 TTC33 TTC7B TTC9 TTI1 TTYH3 TUBA1A TUBGCP5 TUT4 TVP23C TXK TXNDC15 TYMP UBA6 UBALD2 UBE2G2 UBE2Q2 UBE4A UBQLN2 UBR1 UBR2 UBTD2 UFL1 UGDH UMPS UNC119 UNC93B1 USO1 USP10 USP14 USP2 USP35 USP42 UTP14A UTP14C UTP15 UTP20 UTP25 UTP6 VAMP1 VAMP2 VANGL2 VAT1 VAV2 VCL VEGFB VHL VMA22 VPS26B VPS50 VPS9D1 VSIG1 WARS1 WARS2 WASHC4 WBP1 WDCP WDHD1 WDR12 WDR3 WDR33 WDR36 WDR43 WDR5B WDR75 WDR76 WDR89 WDTC1 WHRN WNT10A WRN XCL1 XCL2 XPO5 XRN1 YAE1 YPEL1 YPEL3 YPEL5 YTHDF2 YWHAE YWHAG ZBED5 ZBED8 ZBED8L ZBTB10 ZBTB11 ZBTB16 ZBTB21 ZBTB22 ZBTB6 ZBTB9 ZCCHC10 ZCCHC24 ZDHHC24 ZDHHC8 ZFAND2B ZFHX3 ZFP14 ZFP30 ZFP36 ZFP90 ZFYVE28 ZHX2 ZKSCAN4 ZKSCAN8 ZMIZ1 ZMYM4 ZNF100 ZNF101 ZNF140 ZNF17 ZNF175 ZNF182 ZNF189 ZNF200 ZNF219 ZNF225 ZNF235 ZNF253 ZNF257 ZNF260 ZNF268 ZNF273 ZNF281 ZNF32 ZNF322 ZNF358 ZNF37A ZNF394 ZNF417 ZNF420 ZNF428 ZNF430 ZNF436 ZNF467 ZNF486 ZNF496 ZNF512B ZNF543 ZNF550 ZNF566 ZNF575 ZNF600 ZNF613 ZNF616 ZNF619 ZNF620 ZNF649 ZNF681 ZNF683 ZNF708 ZNF737 ZNF770 ZNF780A ZNF816 ZNF821 ZNF823 ZNF853 ZNF865 ZNF91 ZNF93 ZNFX1 ZNRF1 ZRANB2 ZRANB3 ZSCAN22 ZSWIM3 ZSWIM4 ZSWIM8 ZZZ3
